Source: Rummagene, which extracts columns of genes from supplementary tables. Genes are given as human symbols even where the study used another organism, and not in the table's order.

Genes (10): XRCC5, CDKN1A, LIG4, TP53, ATM, TGFB1, XRCC4, XRCC3, XRCC1, PRKDC
Column: 13205_2013_Article_135.nxml--Gene_and_SNP

Paper: PMC3964253
